Paper: PMC10746608 (part 28 of 37)
Source: Rummagene, which extracts columns of genes from supplementary tables. Genes are given as human symbols even where the study used another organism, and not in the table's order.

Column: 427_2023_709_MOESM4_ESM.xlsx-SOX2_targets_enrichment-Unnamed_546
Caption: goal, we first performed enrichment analyses on the lists of the known targets of **4**  Supplemental data file 4. GO analyses of TFs KLF4, MITF, NR3C1, and SOX2. (XLSX 2673 kb)
Genes (9): GRM7, GSTA4, IRAK1, KDM5B, KLHL21, MSRB3, NUP88, OPRK1, TNKS

Column: 427_2023_709_MOESM4_ESM.xlsx-SOX2_targets_enrichment-Unnamed_547
Caption: goal, we first performed enrichment analyses on the lists of the known targets of **4**  Supplemental data file 4. GO analyses of TFs KLF4, MITF, NR3C1, and SOX2. (XLSX 2673 kb)
Genes (9): ARID3A, DYRK2, GPAM, KLHL22, NOTCH4, NOTUM, ST3GAL6, UBB, YWHAQ

Column: 427_2023_709_MOESM4_ESM.xlsx-SOX2_targets_enrichment-Unnamed_548
Caption: goal, we first performed enrichment analyses on the lists of the known targets of **4**  Supplemental data file 4. GO analyses of TFs KLF4, MITF, NR3C1, and SOX2. (XLSX 2673 kb)
Genes (9): CHST13, CUL1, GRM8, GSTA3, INHA, SMAD7, SSRP1, THRB, UBC

Column: 427_2023_709_MOESM4_ESM.xlsx-SOX2_targets_enrichment-Unnamed_549
Caption: goal, we first performed enrichment analyses on the lists of the known targets of **4**  Supplemental data file 4. GO analyses of TFs KLF4, MITF, NR3C1, and SOX2. (XLSX 2673 kb)
Genes (9): BMP4, CARM1, HEMK2, ITPR1, KCNS3, PLCG1, PMAIP1, QRFPR, THRA

Column: 427_2023_709_MOESM4_ESM.xlsx-SOX2_targets_enrichment-Unnamed_550
Caption: goal, we first performed enrichment analyses on the lists of the known targets of **4**  Supplemental data file 4. GO analyses of TFs KLF4, MITF, NR3C1, and SOX2. (XLSX 2673 kb)
Genes (9): DPY30, ERCC2, ITPR2, NFKBIA, PNPLA3, SEMA5A, ST3GAL1, TFAP2A, YWHAG

Column: 427_2023_709_MOESM4_ESM.xlsx-SOX2_targets_enrichment-Unnamed_551
Caption: goal, we first performed enrichment analyses on the lists of the known targets of **4**  Supplemental data file 4. GO analyses of TFs KLF4, MITF, NR3C1, and SOX2. (XLSX 2673 kb)
Genes (9): CBX8, CHD4, CTNNB1, ITPR3, NR4A2, RAB3C, ST3GAL2, TAF4, TGIF1

Column: 427_2023_709_MOESM4_ESM.xlsx-SOX2_targets_enrichment-Unnamed_552
Caption: goal, we first performed enrichment analyses on the lists of the known targets of **4**  Supplemental data file 4. GO analyses of TFs KLF4, MITF, NR3C1, and SOX2. (XLSX 2673 kb)
Genes (8): ALLC, ARHGEF10, MTFMT, PHF21A, SLC19A1, SLC2A3, SMAD2, UBE2W

Column: 427_2023_709_MOESM4_ESM.xlsx-SOX2_targets_enrichment-Unnamed_553
Caption: goal, we first performed enrichment analyses on the lists of the known targets of **4**  Supplemental data file 4. GO analyses of TFs KLF4, MITF, NR3C1, and SOX2. (XLSX 2673 kb)
Genes (8): BAG4, FDFT1, IL6, LDB2, NUP58, PROS1, TBP, TFAP2B

Column: 427_2023_709_MOESM4_ESM.xlsx-SOX2_targets_enrichment-Unnamed_554
Caption: goal, we first performed enrichment analyses on the lists of the known targets of **4**  Supplemental data file 4. GO analyses of TFs KLF4, MITF, NR3C1, and SOX2. (XLSX 2673 kb)
Genes (8): CPSF4, DPAGT1, DVL2, LHPP, MAVS, NR2E1, RAB3D, TGIF2

Column: 427_2023_709_MOESM4_ESM.xlsx-SOX2_targets_enrichment-Unnamed_555
Caption: goal, we first performed enrichment analyses on the lists of the known targets of **4**  Supplemental data file 4. GO analyses of TFs KLF4, MITF, NR3C1, and SOX2. (XLSX 2673 kb)
Genes (8): ABL1, ARHGEF12, GALNT12, PARK7, SLC19A2, SMAD1, UBA3, YBX1

Column: 427_2023_709_MOESM4_ESM.xlsx-SOX2_targets_enrichment-Unnamed_556
Caption: goal, we first performed enrichment analyses on the lists of the known targets of **4**  Supplemental data file 4. GO analyses of TFs KLF4, MITF, NR3C1, and SOX2. (XLSX 2673 kb)
Genes (8): AFF4, CDK19, DRD1, GALNT14, MMP7, TFAP2C, TUBB6, UBE2N

Column: 427_2023_709_MOESM4_ESM.xlsx-SOX2_targets_enrichment-Unnamed_557
Caption: goal, we first performed enrichment analyses on the lists of the known targets of **4**  Supplemental data file 4. GO analyses of TFs KLF4, MITF, NR3C1, and SOX2. (XLSX 2673 kb)
Genes (8): ACAA2, ALPL, ATP6AP1, CDH2, CHKA, MAP2K7, SNAPC5, ZFHX3

Column: 427_2023_709_MOESM4_ESM.xlsx-SOX2_targets_enrichment-Unnamed_558
Caption: goal, we first performed enrichment analyses on the lists of the known targets of **4**  Supplemental data file 4. GO analyses of TFs KLF4, MITF, NR3C1, and SOX2. (XLSX 2673 kb)
Genes (8): AP1M2, CBX6, GALNT13, NCBP1, STARD10, TUBB3, UBA2, YWHAQ

Column: 427_2023_709_MOESM4_ESM.xlsx-SOX2_targets_enrichment-Unnamed_559
Caption: goal, we first performed enrichment analyses on the lists of the known targets of **4**  Supplemental data file 4. GO analyses of TFs KLF4, MITF, NR3C1, and SOX2. (XLSX 2673 kb)
Genes (8): CNTN3, MAP2K6, MTHFR, NDUFA11, PDPK1, SNAPC1, TECTA, TFAP2D

Column: 427_2023_709_MOESM4_ESM.xlsx-SOX2_targets_enrichment-Unnamed_560
Caption: goal, we first performed enrichment analyses on the lists of the known targets of **4**  Supplemental data file 4. GO analyses of TFs KLF4, MITF, NR3C1, and SOX2. (XLSX 2673 kb)
Genes (8): CASP6, CBX5, CNTN4, EED, GDA, MPDU1, RAB2A, RNASE12

Column: 427_2023_709_MOESM4_ESM.xlsx-SOX2_targets_enrichment-Unnamed_561
Caption: goal, we first performed enrichment analyses on the lists of the known targets of **4**  Supplemental data file 4. GO analyses of TFs KLF4, MITF, NR3C1, and SOX2. (XLSX 2673 kb)
Genes (8): ARHGEF17, CPSF6, GALNT18, RARS2, SNAPC3, SQLE, STRA6, TAB1

Column: 427_2023_709_MOESM4_ESM.xlsx-SOX2_targets_enrichment-Unnamed_562
Caption: goal, we first performed enrichment analyses on the lists of the known targets of **4**  Supplemental data file 4. GO analyses of TFs KLF4, MITF, NR3C1, and SOX2. (XLSX 2673 kb)
Genes (8): ARHGEF19, CDK9, GLUD1, KYAT3, MUC20, MYBL2, POU2F1, RAB2B

Column: 427_2023_709_MOESM4_ESM.xlsx-SOX2_targets_enrichment-Unnamed_563
Caption: goal, we first performed enrichment analyses on the lists of the known targets of **4**  Supplemental data file 4. GO analyses of TFs KLF4, MITF, NR3C1, and SOX2. (XLSX 2673 kb)
Genes (8): ARHGEF18, CDK8, GLUD2, INPPL1, SMAD3, UBE2K, USP8, YWHAG

Column: 427_2023_709_MOESM4_ESM.xlsx-SOX2_targets_enrichment-Unnamed_564
Caption: goal, we first performed enrichment analyses on the lists of the known targets of **4**  Supplemental data file 4. GO analyses of TFs KLF4, MITF, NR3C1, and SOX2. (XLSX 2673 kb)
Genes (8): CDK6, GXYLT1, PLA2G4A, SLC6A7, TFAP2E, TGIF1, USP37, USP7

Column: 427_2023_709_MOESM4_ESM.xlsx-SOX2_targets_enrichment-Unnamed_565
Caption: goal, we first performed enrichment analyses on the lists of the known targets of **4**  Supplemental data file 4. GO analyses of TFs KLF4, MITF, NR3C1, and SOX2. (XLSX 2673 kb)
Genes (8): B4GALT1, CBX4, CDK5, KYAT1, RPS9, SLC6A8, SSTR1, TBP

Column: 427_2023_709_MOESM4_ESM.xlsx-SOX2_targets_enrichment-Unnamed_566
Caption: goal, we first performed enrichment analyses on the lists of the known targets of **4**  Supplemental data file 4. GO analyses of TFs KLF4, MITF, NR3C1, and SOX2. (XLSX 2673 kb)
Genes (8): CDK2, ETV4, OGDHL, TCN1, TGIF2, THRB, UBE2C, USP5

Column: 427_2023_709_MOESM4_ESM.xlsx-SOX2_targets_enrichment-Unnamed_567
Caption: goal, we first performed enrichment analyses on the lists of the known targets of **4**  Supplemental data file 4. GO analyses of TFs KLF4, MITF, NR3C1, and SOX2. (XLSX 2673 kb)
Genes (8): COMT, NCBP1, NF1, PPT1, RPS7, SSTR4, THRA, VDR

Column: 427_2023_709_MOESM4_ESM.xlsx-SOX2_targets_enrichment-Unnamed_568
Caption: goal, we first performed enrichment analyses on the lists of the known targets of **4**  Supplemental data file 4. GO analyses of TFs KLF4, MITF, NR3C1, and SOX2. (XLSX 2673 kb)
Genes (8): CBX3, CYP1A1, EED, GALNT10, PRKCSH, RLN2, RPS8, SSTR5

Column: 427_2023_709_MOESM4_ESM.xlsx-SOX2_targets_enrichment-Unnamed_569
Caption: goal, we first performed enrichment analyses on the lists of the known targets of **4**  Supplemental data file 4. GO analyses of TFs KLF4, MITF, NR3C1, and SOX2. (XLSX 2673 kb)
Genes (8): CNDP2, CSPG5, GREM2, OGDH, PDPK1, SMURF1, USP3, USP33

Column: 427_2023_709_MOESM4_ESM.xlsx-SOX2_targets_enrichment-Unnamed_570
Caption: goal, we first performed enrichment analyses on the lists of the known targets of **4**  Supplemental data file 4. GO analyses of TFs KLF4, MITF, NR3C1, and SOX2. (XLSX 2673 kb)
Genes (8): AXIN1, CAV1, CYP26C1, FPGS, IGFBP3, PLCH1, RAB5A, TNFAIP3

Column: 427_2023_709_MOESM4_ESM.xlsx-SOX2_targets_enrichment-Unnamed_571
Caption: goal, we first performed enrichment analyses on the lists of the known targets of **4**  Supplemental data file 4. GO analyses of TFs KLF4, MITF, NR3C1, and SOX2. (XLSX 2673 kb)
Genes (8): ADA, CBX2, ELF3, ENPP1, LAMC1, PPP2R5C, RPS5, SLC26A3

Column: 427_2023_709_MOESM4_ESM.xlsx-SOX2_targets_enrichment-Unnamed_572
Caption: goal, we first performed enrichment analyses on the lists of the known targets of **4**  Supplemental data file 4. GO analyses of TFs KLF4, MITF, NR3C1, and SOX2. (XLSX 2673 kb)
Genes (8): ARID1A, CNOT10, ENPP3, GFOD1, LMNB2, PYGB, RNF185, USP2

Column: 427_2023_709_MOESM4_ESM.xlsx-SOX2_targets_enrichment-Unnamed_573
Caption: goal, we first performed enrichment analyses on the lists of the known targets of **4**  Supplemental data file 4. GO analyses of TFs KLF4, MITF, NR3C1, and SOX2. (XLSX 2673 kb)
Genes (8): ADK, ARID1B, HADH, IGFBP2, MAN1A2, MAP3K11, SMAD6, VGF

Column: 427_2023_709_MOESM4_ESM.xlsx-SOX2_targets_enrichment-Unnamed_574
Caption: goal, we first performed enrichment analyses on the lists of the known targets of **4**  Supplemental data file 4. GO analyses of TFs KLF4, MITF, NR3C1, and SOX2. (XLSX 2673 kb)
Genes (8): ACAA1, ATP6V1B2, BCL2L1, CCNA2, IL2, PYGM, RNF40, SENP8

Column: 427_2023_709_MOESM4_ESM.xlsx-SOX2_targets_enrichment-Unnamed_575
Caption: goal, we first performed enrichment analyses on the lists of the known targets of **4**  Supplemental data file 4. GO analyses of TFs KLF4, MITF, NR3C1, and SOX2. (XLSX 2673 kb)
Genes (8): ALK, ATP6V1B1, CA14, NUP62, PYGL, RAB30, RBL2, SMAD7

Column: 427_2023_709_MOESM4_ESM.xlsx-SOX2_targets_enrichment-Unnamed_576
Caption: goal, we first performed enrichment analyses on the lists of the known targets of **4**  Supplemental data file 4. GO analyses of TFs KLF4, MITF, NR3C1, and SOX2. (XLSX 2673 kb)
Genes (8): CSAD, ELF2, NR4A2, PSPH, RAB31, RALB, TRADD, VCPKMT

Column: 427_2023_709_MOESM4_ESM.xlsx-SOX2_targets_enrichment-Unnamed_577
Caption: goal, we first performed enrichment analyses on the lists of the known targets of **4**  Supplemental data file 4. GO analyses of TFs KLF4, MITF, NR3C1, and SOX2. (XLSX 2673 kb)
Genes (8): BRK1, ENPP7, IFNG, LAMA2, MAN1A1, PFAS, RAB37, TDRD1

Column: 427_2023_709_MOESM4_ESM.xlsx-SOX2_targets_enrichment-Unnamed_578
Caption: goal, we first performed enrichment analyses on the lists of the known targets of **4**  Supplemental data file 4. GO analyses of TFs KLF4, MITF, NR3C1, and SOX2. (XLSX 2673 kb)
Genes (8): ADAMTS5, BMP2, CA13, CAMK2B, GALNT9, IMPA2, LAMA1, RAB34

Column: 427_2023_709_MOESM4_ESM.xlsx-SOX2_targets_enrichment-Unnamed_579
Caption: goal, we first performed enrichment analyses on the lists of the known targets of **4**  Supplemental data file 4. GO analyses of TFs KLF4, MITF, NR3C1, and SOX2. (XLSX 2673 kb)
Genes (8): CAMK2D, FKBP8, GALNT8, IL6, LAMA4, PHYH, RFK, RPL7A

Column: 427_2023_709_MOESM4_ESM.xlsx-SOX2_targets_enrichment-Unnamed_580
Caption: goal, we first performed enrichment analyses on the lists of the known targets of **4**  Supplemental data file 4. GO analyses of TFs KLF4, MITF, NR3C1, and SOX2. (XLSX 2673 kb)
Genes (8): ADD3, G6PD, GAPDHS, NR4A3, POLDIP3, PSTPIP1, TK1, USP47

Column: 427_2023_709_MOESM4_ESM.xlsx-SOX2_targets_enrichment-Unnamed_581
Caption: goal, we first performed enrichment analyses on the lists of the known targets of **4**  Supplemental data file 4. GO analyses of TFs KLF4, MITF, NR3C1, and SOX2. (XLSX 2673 kb)
Genes (8): ACVR1B, AMY1B, CNOT11, DUSP10, EGFL7, LEF1, NDC1, RAB38

Column: 427_2023_709_MOESM4_ESM.xlsx-SOX2_targets_enrichment-Unnamed_582
Caption: goal, we first performed enrichment analyses on the lists of the known targets of **4**  Supplemental data file 4. GO analyses of TFs KLF4, MITF, NR3C1, and SOX2. (XLSX 2673 kb)
Genes (8): ALG13, CSTF2T, DNMT3B, JMY, RAB5B, RNF2, TPI1, USP48

Column: 427_2023_709_MOESM4_ESM.xlsx-SOX2_targets_enrichment-Unnamed_583
Caption: goal, we first performed enrichment analyses on the lists of the known targets of **4**  Supplemental data file 4. GO analyses of TFs KLF4, MITF, NR3C1, and SOX2. (XLSX 2673 kb)
Genes (8): ADAMTS8, AURKB, CUL5, CYCS, ITPK1, NOSIP, RETN, USP49

Column: 427_2023_709_MOESM4_ESM.xlsx-SOX2_targets_enrichment-Unnamed_584
Caption: goal, we first performed enrichment analyses on the lists of the known targets of **4**  Supplemental data file 4. GO analyses of TFs KLF4, MITF, NR3C1, and SOX2. (XLSX 2673 kb)
Genes (8): COQ10A, INSL3, NABP1, NR2C2, PTHLH, SDHC, TNKS, USP44

Column: 427_2023_709_MOESM4_ESM.xlsx-SOX2_targets_enrichment-Unnamed_585
Caption: goal, we first performed enrichment analyses on the lists of the known targets of **4**  Supplemental data file 4. GO analyses of TFs KLF4, MITF, NR3C1, and SOX2. (XLSX 2673 kb)
Genes (8): AXIN1, COX20, CUL2, DLL1, GNG2, NCOR2, SDHD, SLC37A4

Column: 427_2023_709_MOESM4_ESM.xlsx-SOX2_targets_enrichment-Unnamed_586
Caption: goal, we first performed enrichment analyses on the lists of the known targets of **4**  Supplemental data file 4. GO analyses of TFs KLF4, MITF, NR3C1, and SOX2. (XLSX 2673 kb)
Genes (8): ACVR1C, ADAMTS9, COX6B2, CUL1, ITPKB, PHF19, PLAUR, THBS1

Column: 427_2023_709_MOESM4_ESM.xlsx-SOX2_targets_enrichment-Unnamed_587
Caption: goal, we first performed enrichment analyses on the lists of the known targets of **4**  Supplemental data file 4. GO analyses of TFs KLF4, MITF, NR3C1, and SOX2. (XLSX 2673 kb)
Genes (8): ADAMTS6, ALG10, AURKB, KNG1, NCOR1, PEX2, PRR5, TNKS2

Column: 427_2023_709_MOESM4_ESM.xlsx-SOX2_targets_enrichment-Unnamed_588
Caption: goal, we first performed enrichment analyses on the lists of the known targets of **4**  Supplemental data file 4. GO analyses of TFs KLF4, MITF, NR3C1, and SOX2. (XLSX 2673 kb)
Genes (8): AXIN2, GNG4, IGFBP7, PLCB4, RFC5, RNF2, SDHB, YWHAE

Column: 427_2023_709_MOESM4_ESM.xlsx-SOX2_targets_enrichment-Unnamed_589
Caption: goal, we first performed enrichment analyses on the lists of the known targets of **4**  Supplemental data file 4. GO analyses of TFs KLF4, MITF, NR3C1, and SOX2. (XLSX 2673 kb)
Genes (8): ATP5MF, AURKA, GSK3B, IVD, MKNK1, POMGNT2, RAB6A, RFC3

Column: 427_2023_709_MOESM4_ESM.xlsx-SOX2_targets_enrichment-Unnamed_590
Caption: goal, we first performed enrichment analyses on the lists of the known targets of **4**  Supplemental data file 4. GO analyses of TFs KLF4, MITF, NR3C1, and SOX2. (XLSX 2673 kb)
Genes (8): ALDH3A2, HSPD1, ITPKA, KDM5B, MPDU1, RFC4, SENP2, TRA2B

Column: 427_2023_709_MOESM4_ESM.xlsx-SOX2_targets_enrichment-Unnamed_591
Caption: goal, we first performed enrichment analyses on the lists of the known targets of **4**  Supplemental data file 4. GO analyses of TFs KLF4, MITF, NR3C1, and SOX2. (XLSX 2673 kb)
Genes (8): CKAP4, DCTD, DYRK2, ERBB2, GNG8, PDCD6IP, PLIN3, TRAPPC2

Column: 427_2023_709_MOESM4_ESM.xlsx-SOX2_targets_enrichment-Unnamed_592
Caption: goal, we first performed enrichment analyses on the lists of the known targets of **4**  Supplemental data file 4. GO analyses of TFs KLF4, MITF, NR3C1, and SOX2. (XLSX 2673 kb)
Genes (8): ANKRD28, DNMT3A, MAPK1, PLAAT3, PLIN2, PTK2B, SENP1, THRB

Column: 427_2023_709_MOESM4_ESM.xlsx-SOX2_targets_enrichment-Unnamed_593
Caption: goal, we first performed enrichment analyses on the lists of the known targets of **4**  Supplemental data file 4. GO analyses of TFs KLF4, MITF, NR3C1, and SOX2. (XLSX 2673 kb)
Genes (8): ALDH3A1, PLCB1, RPL13A, SEC16B, TAS1R1, TGFBR2, THRA, ZNF286A

Column: 427_2023_709_MOESM4_ESM.xlsx-SOX2_targets_enrichment-Unnamed_594
Caption: goal, we first performed enrichment analyses on the lists of the known targets of **4**  Supplemental data file 4. GO analyses of TFs KLF4, MITF, NR3C1, and SOX2. (XLSX 2673 kb)
Genes (8): CCNA2, DPY30, GART, PHOSPHO2, RANGAP1, TCF7L2, TRAPPC3, VHL

Column: 427_2023_709_MOESM4_ESM.xlsx-SOX2_targets_enrichment-Unnamed_595
Caption: goal, we first performed enrichment analyses on the lists of the known targets of **4**  Supplemental data file 4. GO analyses of TFs KLF4, MITF, NR3C1, and SOX2. (XLSX 2673 kb)
Genes (8): CHD4, DNAJC3, GALNT3, MGLL, POLG2, RAB4A, RCN1, TCF7L1

Column: 427_2023_709_MOESM4_ESM.xlsx-SOX2_targets_enrichment-Unnamed_596
Caption: goal, we first performed enrichment analyses on the lists of the known targets of **4**  Supplemental data file 4. GO analyses of TFs KLF4, MITF, NR3C1, and SOX2. (XLSX 2673 kb)
Genes (8): ASAH1, LAMB3, PLA2G10, RRM2, SEC16A, SLC2A3, TFDP1, VCAN

Column: 427_2023_709_MOESM4_ESM.xlsx-SOX2_targets_enrichment-Unnamed_597
Caption: goal, we first performed enrichment analyses on the lists of the known targets of **4**  Supplemental data file 4. GO analyses of TFs KLF4, MITF, NR3C1, and SOX2. (XLSX 2673 kb)
Genes (8): ASAH2, CMPK1, EGF, LDB2, TAF15, TFDP2, TRAPPC4, TRAPPC6A

Column: 427_2023_709_MOESM4_ESM.xlsx-SOX2_targets_enrichment-Unnamed_598
Caption: goal, we first performed enrichment analyses on the lists of the known targets of **4**  Supplemental data file 4. GO analyses of TFs KLF4, MITF, NR3C1, and SOX2. (XLSX 2673 kb)
Genes (8): ABCG1, DAD1, NR2E1, SGMS1, TAF12, TRAPPC9, UBE2R2, USF1

Column: 427_2023_709_MOESM4_ESM.xlsx-SOX2_targets_enrichment-Unnamed_599
Caption: goal, we first performed enrichment analyses on the lists of the known targets of **4**  Supplemental data file 4. GO analyses of TFs KLF4, MITF, NR3C1, and SOX2. (XLSX 2673 kb)
Genes (8): ABCG2, ACVR2A, LCK, PLET1, RPL12, VGF, YBX1, ZNF184

Column: 427_2023_709_MOESM4_ESM.xlsx-SOX2_targets_enrichment-Unnamed_600
Caption: goal, we first performed enrichment analyses on the lists of the known targets of **4**  Supplemental data file 4. GO analyses of TFs KLF4, MITF, NR3C1, and SOX2. (XLSX 2673 kb)
Genes (8): ADCY4, AFF4, ATP6V1A, COPS4, ESRP1, MAPK12, PEX5, TAF13

Column: 427_2023_709_MOESM4_ESM.xlsx-SOX2_targets_enrichment-Unnamed_601
Caption: goal, we first performed enrichment analyses on the lists of the known targets of **4**  Supplemental data file 4. GO analyses of TFs KLF4, MITF, NR3C1, and SOX2. (XLSX 2673 kb)
Genes (8): ADCY2, COPS6, MVD, NNMT, REST, SNAPC5, TRAF6, ZNF804B

Column: 427_2023_709_MOESM4_ESM.xlsx-SOX2_targets_enrichment-Unnamed_602
Caption: goal, we first performed enrichment analyses on the lists of the known targets of **4**  Supplemental data file 4. GO analyses of TFs KLF4, MITF, NR3C1, and SOX2. (XLSX 2673 kb)
Genes (8): ACTC1, ADCY1, B4GALT6, COPS5, H6PD, RPL37A, YWHAQ, ZNF180

Column: 427_2023_709_MOESM4_ESM.xlsx-SOX2_targets_enrichment-Unnamed_603
Caption: goal, we first performed enrichment analyses on the lists of the known targets of **4**  Supplemental data file 4. GO analyses of TFs KLF4, MITF, NR3C1, and SOX2. (XLSX 2673 kb)
Genes (8): ALOX15, B4GALT4, COPS2, HDAC4, OPRK1, SGMS2, SNAPC1, TEC

Column: 427_2023_709_MOESM4_ESM.xlsx-SOX2_targets_enrichment-Unnamed_604
Caption: goal, we first performed enrichment analyses on the lists of the known targets of **4**  Supplemental data file 4. GO analyses of TFs KLF4, MITF, NR3C1, and SOX2. (XLSX 2673 kb)
Genes (8): ADCY7, ALB, ARID3A, CARM1, CASP6, CHAT, GTF2A1, OTUB1

Column: 427_2023_709_MOESM4_ESM.xlsx-SOX2_targets_enrichment-Unnamed_605
Caption: goal, we first performed enrichment analyses on the lists of the known targets of **4**  Supplemental data file 4. GO analyses of TFs KLF4, MITF, NR3C1, and SOX2. (XLSX 2673 kb)
Genes (8): ACKR4, B4GALT5, CACNA1A, HDAC2, PAPSS2, SNAPC3, SSRP1, TADA3

Column: 427_2023_709_MOESM4_ESM.xlsx-SOX2_targets_enrichment-Unnamed_606
Caption: goal, we first performed enrichment analyses on the lists of the known targets of **4**  Supplemental data file 4. GO analyses of TFs KLF4, MITF, NR3C1, and SOX2. (XLSX 2673 kb)
Genes (8): ACKR3, CACNA1D, CARM1, DCTN6, NUP62, PAPSS1, PDCL, SLC24A4

Column: 427_2023_709_MOESM4_ESM.xlsx-SOX2_targets_enrichment-Unnamed_607
Caption: goal, we first performed enrichment analyses on the lists of the known targets of **4**  Supplemental data file 4. GO analyses of TFs KLF4, MITF, NR3C1, and SOX2. (XLSX 2673 kb)
Genes (8): ACKR1, CACNA1C, CDK1, CEBPD, ERCC2, MYBL2, RHD, USP13

Column: 427_2023_709_MOESM4_ESM.xlsx-SOX2_targets_enrichment-Unnamed_608
Caption: goal, we first performed enrichment analyses on the lists of the known targets of **4**  Supplemental data file 4. GO analyses of TFs KLF4, MITF, NR3C1, and SOX2. (XLSX 2673 kb)
Genes (8): ALOX5, CPE, FUT2, HDAC1, MYBL1, TAF8, TEK, USP14

Column: 427_2023_709_MOESM4_ESM.xlsx-SOX2_targets_enrichment-Unnamed_609
Caption: goal, we first performed enrichment analyses on the lists of the known targets of **4**  Supplemental data file 4. GO analyses of TFs KLF4, MITF, NR3C1, and SOX2. (XLSX 2673 kb)
Genes (8): COPS8, DCTN2, NUP160, RPL36A, SC5D, TAF4, VIM, YWHAG

Column: 427_2023_709_MOESM4_ESM.xlsx-SOX2_targets_enrichment-Unnamed_610
Caption: goal, we first performed enrichment analyses on the lists of the known targets of **4**  Supplemental data file 4. GO analyses of TFs KLF4, MITF, NR3C1, and SOX2. (XLSX 2673 kb)
Genes (7): ACACA, ANKLE2, CKB, CNIH3, GOSR2, NOD1, TGIF1

Column: 427_2023_709_MOESM4_ESM.xlsx-SOX2_targets_enrichment-Unnamed_611
Caption: goal, we first performed enrichment analyses on the lists of the known targets of **4**  Supplemental data file 4. GO analyses of TFs KLF4, MITF, NR3C1, and SOX2. (XLSX 2673 kb)
Genes (7): DPP4, NOD2, RAB5A, RPL15, TBP, TRIO, USP11

Column: 427_2023_709_MOESM4_ESM.xlsx-SOX2_targets_enrichment-Unnamed_612
Caption: goal, we first performed enrichment analyses on the lists of the known targets of **4**  Supplemental data file 4. GO analyses of TFs KLF4, MITF, NR3C1, and SOX2. (XLSX 2673 kb)
Genes (7): EBP, HDAC9, MAML2, RNF185, RPL18, TGIF2, USP12

Column: 427_2023_709_MOESM4_ESM.xlsx-SOX2_targets_enrichment-Unnamed_613
Caption: goal, we first performed enrichment analyses on the lists of the known targets of **4**  Supplemental data file 4. GO analyses of TFs KLF4, MITF, NR3C1, and SOX2. (XLSX 2673 kb)
Genes (7): BCHE, FUT8, MAT2B, NCBP1, THSD1, WIPF1, WRAP53

Column: 427_2023_709_MOESM4_ESM.xlsx-SOX2_targets_enrichment-Unnamed_614
Caption: goal, we first performed enrichment analyses on the lists of the known targets of **4**  Supplemental data file 4. GO analyses of TFs KLF4, MITF, NR3C1, and SOX2. (XLSX 2673 kb)
Genes (7): AANAT, ASB17, CKM, CPM, EED, HDAC6, TRRAP

Column: 427_2023_709_MOESM4_ESM.xlsx-SOX2_targets_enrichment-Unnamed_615
Caption: goal, we first performed enrichment analyses on the lists of the known targets of **4**  Supplemental data file 4. GO analyses of TFs KLF4, MITF, NR3C1, and SOX2. (XLSX 2673 kb)
Genes (7): ADAMTS5, MAN2A2, PDPK1, RNLS, THBS2, THSD4, WIPF2

Column: 427_2023_709_MOESM4_ESM.xlsx-SOX2_targets_enrichment-Unnamed_616
Caption: goal, we first performed enrichment analyses on the lists of the known targets of **4**  Supplemental data file 4. GO analyses of TFs KLF4, MITF, NR3C1, and SOX2. (XLSX 2673 kb)
Genes (7): ASB18, DDX56, HDAC7, NPC1L1, RPL7A, SERPINE1, TPK1

Column: 427_2023_709_MOESM4_ESM.xlsx-SOX2_targets_enrichment-Unnamed_617
Caption: goal, we first performed enrichment analyses on the lists of the known targets of **4**  Supplemental data file 4. GO analyses of TFs KLF4, MITF, NR3C1, and SOX2. (XLSX 2673 kb)
Genes (7): AGK, AXIN1, CYP11A1, DNMT3B, FIP1L1, RXFP4, THBS1

Column: 427_2023_709_MOESM4_ESM.xlsx-SOX2_targets_enrichment-Unnamed_618
Caption: goal, we first performed enrichment analyses on the lists of the known targets of **4**  Supplemental data file 4. GO analyses of TFs KLF4, MITF, NR3C1, and SOX2. (XLSX 2673 kb)
Genes (7): ADAMTS8, FUT9, GLYCTK, POLR2E, PPP2R5C, STMN2, USP18

Column: 427_2023_709_MOESM4_ESM.xlsx-SOX2_targets_enrichment-Unnamed_619
Caption: goal, we first performed enrichment analyses on the lists of the known targets of **4**  Supplemental data file 4. GO analyses of TFs KLF4, MITF, NR3C1, and SOX2. (XLSX 2673 kb)
Genes (7): ADAMTS9, ARID1A, AURKB, MAN2A1, NR1H2, RBBP7, RXFP1

Column: 427_2023_709_MOESM4_ESM.xlsx-SOX2_targets_enrichment-Unnamed_620
Caption: goal, we first performed enrichment analyses on the lists of the known targets of **4**  Supplemental data file 4. GO analyses of TFs KLF4, MITF, NR3C1, and SOX2. (XLSX 2673 kb)
Genes (7): ADAMTS6, AGL, ALDH3B1, ARID1B, GJA1, RNF2, WASF1

Column: 427_2023_709_MOESM4_ESM.xlsx-SOX2_targets_enrichment-Unnamed_621
Caption: goal, we first performed enrichment analyses on the lists of the known targets of **4**  Supplemental data file 4. GO analyses of TFs KLF4, MITF, NR3C1, and SOX2. (XLSX 2673 kb)
Genes (7): ATP6V1H, AURKA, CCNA2, DNMT3A, MOCOS, POLR2J, SOX17

Column: 427_2023_709_MOESM4_ESM.xlsx-SOX2_targets_enrichment-Unnamed_622
Caption: goal, we first performed enrichment analyses on the lists of the known targets of **4**  Supplemental data file 4. GO analyses of TFs KLF4, MITF, NR3C1, and SOX2. (XLSX 2673 kb)
Genes (7): G0S2, MYC, NDUFV2, RBL2, RPL13A, TFPT, WASF2

Column: 427_2023_709_MOESM4_ESM.xlsx-SOX2_targets_enrichment-Unnamed_623
Caption: goal, we first performed enrichment analyses on the lists of the known targets of **4**  Supplemental data file 4. GO analyses of TFs KLF4, MITF, NR3C1, and SOX2. (XLSX 2673 kb)
Genes (7): ELF2, MUC1, MYB, NDUFV1, NR1H3, RTN4RL2, WASF3

Column: 427_2023_709_MOESM4_ESM.xlsx-SOX2_targets_enrichment-Unnamed_624
Caption: goal, we first performed enrichment analyses on the lists of the known targets of **4**  Supplemental data file 4. GO analyses of TFs KLF4, MITF, NR3C1, and SOX2. (XLSX 2673 kb)
Genes (7): CAND1, COX10, FMO1, IFNG, RANGAP1, STMN1, TXNRD1

Column: 427_2023_709_MOESM4_ESM.xlsx-SOX2_targets_enrichment-Unnamed_625
Caption: goal, we first performed enrichment analyses on the lists of the known targets of **4**  Supplemental data file 4. GO analyses of TFs KLF4, MITF, NR3C1, and SOX2. (XLSX 2673 kb)
Genes (7): ADRA2A, CAMK2B, CYP2J2, MGAT4C, NMNAT3, PIP4K2A, RAB40B

Column: 427_2023_709_MOESM4_ESM.xlsx-SOX2_targets_enrichment-Unnamed_626
Caption: goal, we first performed enrichment analyses on the lists of the known targets of **4**  Supplemental data file 4. GO analyses of TFs KLF4, MITF, NR3C1, and SOX2. (XLSX 2673 kb)
Genes (7): CAMK2D, DNAJC3, FMO4, GGT5, MUC2, RAD50, VPS35

Column: 427_2023_709_MOESM4_ESM.xlsx-SOX2_targets_enrichment-Unnamed_627
Caption: goal, we first performed enrichment analyses on the lists of the known targets of **4**  Supplemental data file 4. GO analyses of TFs KLF4, MITF, NR3C1, and SOX2. (XLSX 2673 kb)
Genes (7): IMPDH2, LRPPRC, MGAM, PRKCI, RRN3, SARS2, TNKS2

Column: 427_2023_709_MOESM4_ESM.xlsx-SOX2_targets_enrichment-Unnamed_628
Caption: goal, we first performed enrichment analyses on the lists of the known targets of **4**  Supplemental data file 4. GO analyses of TFs KLF4, MITF, NR3C1, and SOX2. (XLSX 2673 kb)
Genes (7): AGMAT, DAD1, MGAT4B, PDHA2, POLDIP3, PRKCH, TDG

Column: 427_2023_709_MOESM4_ESM.xlsx-SOX2_targets_enrichment-Unnamed_629
Caption: goal, we first performed enrichment analyses on the lists of the known targets of **4**  Supplemental data file 4. GO analyses of TFs KLF4, MITF, NR3C1, and SOX2. (XLSX 2673 kb)
Genes (7): GCKR, LEF1, LPCAT2, NRIP1, TAAR8, TRAF6, VPS45

Column: 427_2023_709_MOESM4_ESM.xlsx-SOX2_targets_enrichment-Unnamed_630
Caption: goal, we first performed enrichment analyses on the lists of the known targets of **4**  Supplemental data file 4. GO analyses of TFs KLF4, MITF, NR3C1, and SOX2. (XLSX 2673 kb)
Genes (7): CSTF2T, MAN1C1, MMACHC, PDHA1, PLCD3, PRKCE, RPL37A

Column: 427_2023_709_MOESM4_ESM.xlsx-SOX2_targets_enrichment-Unnamed_631
Caption: goal, we first performed enrichment analyses on the lists of the known targets of **4**  Supplemental data file 4. GO analyses of TFs KLF4, MITF, NR3C1, and SOX2. (XLSX 2673 kb)
Genes (7): CAV1, HDAC4, PLCD4, RETN, SLC24A5, TAAR6, VHL

Column: 427_2023_709_MOESM4_ESM.xlsx-SOX2_targets_enrichment-Unnamed_632
Caption: goal, we first performed enrichment analyses on the lists of the known targets of **4**  Supplemental data file 4. GO analyses of TFs KLF4, MITF, NR3C1, and SOX2. (XLSX 2673 kb)
Genes (7): APP, EPHX2, HEMK2, NR2C2, OPCML, RAB1A, SOX13

Column: 427_2023_709_MOESM4_ESM.xlsx-SOX2_targets_enrichment-Unnamed_633
Caption: goal, we first performed enrichment analyses on the lists of the known targets of **4**  Supplemental data file 4. GO analyses of TFs KLF4, MITF, NR3C1, and SOX2. (XLSX 2673 kb)
Genes (7): CHRM3, DLL1, GALNT6, HDAC2, IDH2, TAAR5, VIPR1
